Gene lists read by software from the paper's tables and supplementary files (Rummagene). Names were converted to human gene symbols, whatever the organism studied; row order is not kept.

Genes (80): SLC7A6 FYN GMIP CENPU FGFR1 SPTAN1 FN1 DUSP8 FOS LGALS3BP CDK4 RAC1 MNAT1 NF1 CSK IL2RA CCNA2 CD47 NGF IL2RB NRAS JAK1 IL1B XPO1 CAMK2D RASA4 ERBB4 AXL GNA13 FLNB VAV2 LAMTOR3 FGF17 KIF2C CBL ARHGAP8 PPP2CB ERBB2 ANXA1 EIF4E3 CENPF CAMK2B DZIP1 NUP54 WDR1 KRAS RAC2 TIMP1 VAV3 NCAM1 SPRED1 HBEGF FGB FMNL2 ISG15 CNKSR2 CD72 CRK MEF2D IRAK3 RHOB OSMR DAB2IP CREB1 EGFR APBB1IP PSMB8 RELA TOPBP1 MMP2 RIPK2 ADAMTS5 DUSP6 SYK LAT2 RHOA MAPRE1 CNKSR1 SELP SIKE1
Column: Table1.xlsx-Table_S3-Unnamed_92
Caption: Click here for additional data file

Genes (83): ITGB2 GNAQ FYN GNG2 ITGA2 CTTN ADCY3 FGF18 KIF2A GPR18 SRC NF1 CAMK2B CNKSR2 SEMA5A CNKSR1 DAB2IP CTNNA1 CAMK2D GAS6 PSMB10 PIK3CD MAPRE1 ITGAV TFDP1 GAB2 MAP3K11 IL1B ERBB4 SPRY1 ADCY7 HNRNPM JAK1 GIT1 RHOC CAP1 NCAM1 PPP1R12B DYNC1H1 VAV1 VWF IL2RA CTSD IL33 CSK IL17RB STAT3 ADAMTS2 JAK2 CENPH RASA1 SPTBN1 DUSP10 CEP57 YWHAQ ROCK2 GRK2 NDE1 EMD FGFR1 CREB1 NGF CD44 RASA3 HBEGF AP2B1 IL17RE PSMB8 LMNA FGF17 APBB1IP PAK2 DUSP6 TAOK1 GRB2 ITGAM GFRA2 SPHK1 IL17RC ARPC1B DUSP5 RPS27A FGA
Column: Table1.xlsx-Table_S3-Unnamed_93
Caption: Click here for additional data file

Genes (80): CTSL ARPC2 PAK2 RASA3 CDK2 RHOA CASP3 RAC1 RPS27A ITGA1 VEGFD VAV3 HBEGF GFRA2 YWHAG MMP7 CRK FYN CLTC GRK2 GMIP IL2RA DUSP3 IL2RG ABI2 EGFR IL17RD CSK DUSP8 TLR1 GRB2 PSMB8 GAB2 NUF2 PDPN CDKN1A SRC DNM2 WDR1 IL10RB CNKSR1 RHOQ PECAM1 CD72 IL2RB STAT6 KIF2A DAB2IP ADAMTS9 NRAS RASA4 PML MCPH1 NCAM1 ABI1 NR4A1 DOCK7 VAV1 ADAR CD44 GINS2 KRAS FGG SDCCAG8 CKAP5 MAPK3 APBB1IP DBF4 PLXND1 CAMK2B TOP2A CREB1 PELI1 CD48 ADCY3 CDC42 JAK1 ERBB2 JAK3 FGF17
Column: Table1.xlsx-Table_S3-Unnamed_94
Caption: Click here for additional data file

Genes (83): ARRB2 WAS FGFR1 STING1 COLGALT1 DUSP6 PTPN6 CREB1 THBS2 FCER1G PPP2CB WASF2 COL6A2 PRC1 YWHAE FLNA HNRNPH1 NCAM1 ITGB3 CNKSR1 CENPI HBEGF BST2 NF1 CASP2 HCK CAP1 ADAMTS1 CFL1 APBB1IP FGB TAGAP CAMK2G EGFR CALM1 AP2B1 DUSP8 PSMB9 DUSP5 IL36R PSMB10 STAT3 GNB1 IL2RG RHOG VAV2 LCP2 ITGA4 RARG FGF18 PDE3B RPS27A CAMK2D RASA3 FGF17 STAT2 MIS12 ARHGAP1 JAK2 TLR9 DYNC1I2 ADCY7 CDKN2B CBL YWHAH FYN RNASEL RHOA RAPGEF4 NR4A1 TYK2 INCENP CENPT CSK PKN3 NCAPD2 IGF2BP1 NEO1 KIF2C FGG DUSP7 RBL1 HNRNPF
Column: Table1.xlsx-Table_S3-Unnamed_95
Caption: Click here for additional data file

Genes (77): PSMB8 ISG20 ARHGAP8 JAK3 FGF18 CAMK2G RIPK3 KRAS PRIM2 PSMB10 PPP1R12A SRC FN1 TLR8 DUSP6 CNKSR2 EGFR IL17RB PLEK AP2B1 IL2RB CAMK2B ROCK2 CDKN2D IL34 VEGFC TSC22D1 AGRN GAS6 PLA2G4A IL17RD NRAS DUSP5 EDA2R CENPE SP100 CTSK FYN PPP2R5C CDKN1A ITGB2 CSK SIKE1 ADCY7 VAV1 MAPK3 ASH2L NR4A1 GRB2 NPM1 ERBB4 ITGA3 RASA1 TUBGCP3 CTSB RASA3 LAMTOR3 APBB1IP PPP2CB CREB1 SPTAN1 RASA4 MYH9 NF1 RAC1 RPS27A FGD2 RAC2 NCAM1 ESPL1 CD47 TAOK1 BGN CENPA VAV3 VEGFD PLXNC1
Column: Table1.xlsx-Table_S3-Unnamed_96
Caption: Click here for additional data file

Genes (78): ADCY3 CDKN2C NEDD4 GAS6 TLR7 PIK3CD ABI1 PCNA IRAK4 CSK COL6A1 CENPF NF1 IL2RG SYK JAK2 RASA1 GAB2 EGFR DOCK7 IL18BP FGF18 MIS12 CNKSR2 DUSP5 CTNNB1 FYN DAB2IP ARPC1B CASP3 TAX1BP3 NEO1 RHOB NRAS GFRA2 EIF4B STAT3 KRAS RASA3 CDC42 VAV1 PSMB10 RELA CENPU AP2M1 FGFR1 INCENP CALU CALM1 CAMK2G IL1B MAP3K11 DNM2 NCOA6 CRK THBS1 ERBB4 PSMB8 GLI3 JAK1 RAD9A FEN1 DCN FGA RASA4 SPRY1 DNM1 SELPLG LAMTOR3 PTAFR PAK2 FGB CAMK2D H2AX FGD3 RAC1 MMP2 APBB1IP
Column: Table1.xlsx-Table_S3-Unnamed_97
Caption: Click here for additional data file

Genes (74): RIPK2 CTTN EGFR CENPH RASA1 RAPGEF1 H2AC20 MCM3 EIF4B PSMB8 DYNC1H1 CTNNB1 CNKSR1 TIMP2 APBB1IP JAK3 ESRP1 ARPC1A RHOA PPP2CB TLR9 CD44 NDE1 LAMTOR3 MAPK11 TRIP10 RAPGEF4 NF1 HAUS4 HCK PSMB10 KIF2C GNAI3 MCM7 ERBB4 TRIM35 SPTAN1 WASF2 AGRN FYN NCK1 RALB CDC42 PDGFRB PDE3B PRIM1 CNKSR2 NCOR2 KIF12 DUSP8 WAS SREBF1 TNFSF13B GNB4 TCF12 SEMA5A SPDL1 CALM1 AURKB ITGA2 DNM2 PSMB9 DUSP3 MAPK3 RPS27A DAB2IP DUSP6 RASA4 FGA IL2RG GRK2 HBEGF MMP12 TLR5
Column: Table1.xlsx-Table_S3-Unnamed_98
Caption: Click here for additional data file

Genes (73): GINS2 HAUS6 ARHGEF7 YWHAG ITGA1 GINS4 PIN1 FGF17 EVL TSC22D1 CLTC PLCB4 MMP14 PDGFRA APBB1IP DOCK1 RASA1 MAP3K11 LAMTOR3 MIS12 COL6A3 IKBKB INCENP CAMK2B RPS27A GRK2 ACTR3 CENPI GNAI2 PPP2CA PLEK HBEGF VAV1 NCAPG2 PSMB10 P2RY12 AXL TLR4 NCAM1 NOXO1 CTSW MMP7 FOS NRAS STAT3 PLXND1 CNKSR2 PLEKHG2 SPTAN1 RELA CENPM VEGFD IL17RD MAPK13 PPP2CB LCP2 CD9 RHOG MCM4 TLR8 IL2RA MAPK3 AGRN SEMA5A ADCY3 KRAS CD63 RASA3 ADCY7 ITGAX PSMB8 JAK1 CENPO
Column: Table1.xlsx-Table_S3-Unnamed_99
Caption: Click here for additional data file

Genes (77): FGFR1 PLCB2 HBEGF ITGA4 LFNG TLR7 ARHGEF12 TAOK1 PTPN6 LCP2 CSK PTPN1 TCF12 IL2RG CAMK2D CHN2 PPP2CB SPRED3 IL2RB STAT1 MAPK6 PSMB9 CAMK2B VAV3 MCM5 PSMB8 RASA4 ERBB4 NCK1 CNKSR1 MAPK11 GNAI3 RHOJ ITGAV GAB2 TNF ARRB2 CLCF1 CDC42EP2 MAP3K11 MRE11 NR4A1 MKNK1 SEMA5A TYMS NRAS DUSP7 ARHGAP1 RPS27A IL5RA DAB2IP CDKN2B SEMA6A JAK1 PIK3CD OSMR CTNNB1 YWHAH VAV2 COL6A2 FGG CDC42 DUSP8 DNM3 THBS4 RELB MAPRE1 CNKSR2 IL2RA MAD2L1 CENPA TLR3 EGFR FOXM1 KIF23 CRK VEGFD
Column: Table1.xlsx-Table_S3-Unnamed_100
Caption: Click here for additional data file

Genes (74): DUSP8 NCAM1 TLR5 MYH9 SEMA6D HBEGF RASA1 SPRED1 IL17RC PTPN6 HCK CDKN2C PSMB9 CNKSR1 CDH4 IFNL2 NCK1 SRC PECAM1 VAV3 AP2B1 IL1B ADCY7 LMNA KIF2C SELPLG NRAS RHOG H2AC20 BGN VAV2 VEGFC AURKB NUF2 CFL1 ERBB4 ABI1 FYN IL2RA PLXND1 PCDH7 PPP1R12B XAF1 RARB MAP3K3 CAMK2D FGF18 CENPN ITGA3 GRK2 ACTR3 RHOB PAK2 CENPA ABI2 PSMB10 STAT3 RGMB CTNNA1 CAP1 PPP2CB PSMB8 CAMK2B ITGAL ARRB1 CHN1 DYNLL1 RASA3 CLTA VWF NEDD4 TIMP1 IL2RG CENPM
Column: Table1.xlsx-Table_S3-Unnamed_101
Caption: Click here for additional data file

Genes (69): IL33 PSMB8 PKN2 VEGFD MMP19 CENPN SMC1A PTPN2 CNKSR2 RASA1 NDE1 ADAM10 JAK3 DOCK1 GFRA2 FGB VAV3 EGFR RIPK2 CDC42 TLR2 CTNNA1 ITGB6 CSK PLXNC1 PDPN IL36R RHOQ BUB3 MMP2 PLCB2 AXL TLR4 STING1 TAX1BP3 KRAS CFL1 CDH4 ASH2L IL2RA IL1B DCN MAPRE1 DUSP8 NF1 IL2RB SRC RPS27A GRK2 NCAM1 ADCY3 CRLF1 CAMK2B PSMB9 THBS1 APBB1IP DUSP10 RASA4 IL17RD CAMK2D PIK3CG CREB1 KIF12 CKS1B VEGFC GNAI3 NRAS PPP2CA CAMK2G
Column: Table1.xlsx-Table_S3-Unnamed_102
Caption: Click here for additional data file

Genes (66): PPP2CB CFL1 MCPH1 RGMB LAT2 CRK KRAS RASA1 ARHGEF17 CKAP5 TRIM3 CTNNB1 SRC CAMK2D ABI1 FLNA CAP1 DUSP6 LMNB1 NCAPD2 MAPK13 NCAM1 EFCAB7 CTSD RPS27A DUSP5 PSMB9 RHOU THBD CENPE PECAM1 ACTR3 CD9 GINS3 CSK AP2M1 IL2RB CENPO TLR3 IL18R1 ADCY3 ADORA2A HBEGF GNAI2 FLNB C1QB ERBB4 MAPK4 JAK1 ROCK2 RHOC CACNB3 EP300 FYN PTAFR MMP12 PSMB10 RAPGEF1 EPS15 ARRB2 ITGA2 IL10RB IL2RG LAMTOR3 COL6A3 IL17RD
Column: Table1.xlsx-Table_S3-Unnamed_103
Caption: Click here for additional data file

Genes (64): CDC42 KIF2C LCP2 EP300 PDGFRB CTNNB1 IL2RA RASA3 ITGA6 JAM2 ITGA1 HAUS2 BLNK SRC IL17RD ARHGEF4 MAPK3 IL2RG ROCK2 CAPZB VEGFD PELI1 CENPF MMP14 GFRA2 PKN1 CENPA FGG MAPK11 PTPN6 CENPO PIK3CG FYN IL17RB PPP2CB TYROBP CSK HBEGF APBB1IP KRAS CTNNA1 OFD1 ADAMTS9 GLI3 DYNC1I2 RPS27A ACTR1A CSF3R ADCY7 GINS4 BUB3 LAMTOR3 IL34 PPP2CA ADCY3 LMNA PLXNC1 CLASP1 FGA ACTR2 GRK2 NRAS C1QA FGB
Column: Table1.xlsx-Table_S3-Unnamed_104
Caption: Click here for additional data file

Genes (64): GNA13 LAMTOR3 CD47 FLNA RNF168 VAV1 IL2RB COLGALT1 ADCY7 EVL CASP1 P2RY12 TLR2 SRC NCAM1 STAT3 SPP1 SPN PDGFRA ERBB4 RPS27A NRAS DUSP3 SRF NUP188 CAMK2B NRG1 ABI2 EGFR PSMB8 ADCY3 PAK2 HNRNPA1 TLR1 AP2B1 CLASP2 RASA4 FGA RHOC RELA H2AC20 CCL11 CD44 TUBA1A RPA2 ARHGEF12 PPP2CB SIN3A COL4A2 MAP3K3 FYN ARHGEF2 WAS PRIM2 DUSP6 DUSP5 GAS6 FGG PLXNC1 MIS18A PDGFRB SPC24 COL6A2 IL2RG
Column: Table1.xlsx-Table_S3-Unnamed_105
Caption: Click here for additional data file

Genes (64): MAPK3 CD74 MAPK7 XPO1 PLEKHG2 GRK2 ARHGEF12 CENPT PSMB10 APBB1IP BUB3 CSK PSMB8 HBEGF STAT6 ITGA5 ARHGEF7 AP2M1 PTAFR WASF2 COL4A1 CRK IL33 CAMK2D CCNA2 DUSP3 SPC25 MAD2L1 GNA15 PPP1R12A NRAS ARIH1 COL6A1 RPS27A CENPH KRAS VEGFD TMSB4X IKBKB BGN PAK2 NCAM1 AXL PDGFRA HCK PCNA THBD IL2RG TNF ADCY3 CTSB MIS12 DUSP8 SEMA6A EGFR C1QB VAV1 PSMB9 ACTR2 FSTL1 RASA1 RHOA ADCY7 GFRA2
Column: Table1.xlsx-Table_S3-Unnamed_106
Caption: Click here for additional data file

Genes (64): C1QA FGD2 IL10RB ANXA1 RNASEL DUSP6 PLEKHG2 NCAM1 WAS IL2RA SIKE1 DCN PAK2 CD4 ARHGEF12 PSMB9 CDKN2D CNKSR2 CENPT MAPK3 LIN9 LAMTOR3 EGFR LFNG COL4A5 CD44 FGA TFDP1 VAV2 FGB MAPRE1 THBS2 IL2RG CLASP1 CD63 SEMA6A ERBB2 FYN WASF2 NUF2 ITGA2 MAP3K8 SEMA6D CENPI PDPN PSMB8 PPP2CA PECAM1 MAD2L1 ADCY7 H2AC4 DUSP7 ABI1 JAK2 ERBB4 CAPZB RAPGEF1 GNG2 NGF VEGFC CAMK2D PSMB10 ITGAX ADCY3
Column: Table1.xlsx-Table_S3-Unnamed_107
Caption: Click here for additional data file

Genes (63): WAS FLNA IL1B WASF2 MAP3K7 EGFR KSR1 CBL VAV2 CTNNB1 MMP12 KIF13B ROCK2 CNKSR2 NUF2 RIPK2 MMP2 JAK3 STAT1 CENPA RTKN PSMB9 SP100 IL2RA CSK IL2RB PDPN ARHGEF17 NRAS STAT6 MMP19 CRK RALB TNIP2 VEGFD CLASP2 ADCY7 CNTRL PSMB8 TMSB4X CNKSR1 RPS27A DUSP2 CPAP GRK2 CDC42 DDR2 MAPK3 FGA DBF4 PPP2CA PDGFRB CENPU ADAM10 IL17RD PSMB10 TYMS TANK CENPE IL33 VCL RHOQ SREBF2
Column: Table1.xlsx-Table_S3-Unnamed_108
Caption: Click here for additional data file

Genes (61): PSMB10 DYNC1H1 STAT2 TAOK1 PPP2CB PSMB8 ITGA9 AURKB COL6A3 RHOB CACNB3 MMP7 GPNMB JAM2 KIF26B MMP14 EGFR SPHK1 NUP62 NDE1 ITGAX NCF1 FYN CENPF PDGFRA FSTL1 FLNA RAC2 ARHGEF12 PAK2 PPP2CA JAK2 SRC PTAFR LAT2 KPNA3 GFRA2 RBL1 VWF TLR9 ADCY7 KRAS IL10RB RHOA SPTAN1 NCAM1 HCK MRTFA HBEGF SEMA7A PSMB9 MAPK3 ROCK2 CENPA THBS1 IL2RA CLCF1 IL2RB ITGA1 CLASP1 ERBB4
Column: Table1.xlsx-Table_S3-Unnamed_109
Caption: Click here for additional data file

Genes (57): PLEC HAVCR2 CDC42 PPP2CB ITGA4 WNT9B GINS2 GRK3 WASF2 ADCY3 IL34 CSK PPP2CA LAMTOR3 KIF13B CENPT ITGAV RPS27A EGFR RELA IL2RB P2RY12 RASA3 SPRY1 TLR8 NRAS PSMB10 CAMK2B SPDL1 ESPL1 RIPK2 FGG SEMA6A IL2RA H2AX IL2RG PSMB8 CENPH CAPZA1 DUSP6 GNAI3 CENPM VAV2 TYROBP TANK COL6A2 APBB1IP CNKSR2 CLASP2 DUSP1 ITGA7 SHC1 WAS TNFRSF4 KDM1A PSMB9 JAK3
Column: Table1.xlsx-Table_S3-Unnamed_110
Caption: Click here for additional data file

Genes (51): CAPZA2 POLD1 CENPI EMD FAM13B ADAM10 KRAS ARHGEF17 NRAS CHN2 ERBB4 FGD2 APBB1IP COL6A1 FYN TLR1 ITGA2 INCENP IL2RG TLR7 CD74 RAC2 MAPK3 ITGA3 PSMB10 ITGA6 RASA4 RHOG PPP2CB CDKN2B JAK1 PSMB9 RHOB QSOX1 EGFR CENPN IL2RB CDC42 LIMK1 CACNA1D COL4A2 CENPA STAT3 CAMK2D GMIP RHOA MAPK11 RELB LAMA5 IFNAR2 RELA
Column: Table1.xlsx-Table_S3-Unnamed_111
Caption: Click here for additional data file

Genes (57): FGD2 OFD1 NCAM1 COL15A1 THBS1 CD47 RASAL2 ADCY7 MED23 ZWILCH NPM1 MYO9B PSMB8 SPP1 LMNA CENPE ITGAV SLC16A1 ERBB4 FSTL3 CACNB3 VAV1 CENPT CNKSR1 RPS27A PDGFRB ARAP3 PSMB10 TIMP1 MMP2 PPP2CB NCOR2 IL1B NCAPD2 LAMTOR3 DAB2IP F2RL3 MCM3 VEGFC THBS4 STAT1 TAOK1 KRAS TLR5 RALB PECAM1 POLE FGG DUSP8 GRK2 EDARADD NRAS COL4A1 AXL NRG1 MAPK3 RELB
Column: Table1.xlsx-Table_S3-Unnamed_112
Caption: Click here for additional data file

Genes (59): PSMB8 MYO9A FGD3 ERBB2 ITGA5 CTNNA1 THBS3 YWHAG P2RY12 LAMTOR3 STAT3 RASA1 TYROBP CENPF COL4A5 CNKSR2 HCK PPP2CA CDC42 GRK2 BUB3 DUSP6 ERBB4 GNAI2 PSMB9 ARAP1 FGB KIF1A PPP2R5B CACNA1C NCF2 PPP2R5C QSOX1 DNM1 MKNK1 EGFR MCM4 MAPK3 ANGPTL4 ITGA2 MMP19 CRLF1 FLNA NRAS CENPU DUSP5 CAMK2G CDKN2C PDGFRA IL2RA GUCY1B1 ALMS1 SRC RPS27A CENPO ITGA1 TLR4 VEGFB LAMA2
Column: Table1.xlsx-Table_S3-Unnamed_113
Caption: Click here for additional data file

Genes (55): CENPH GRK2 CD44 COL4A2 TLR3 CDC42 NDE1 NCAM1 RPS27A MAPK3 MCM5 PPP2CA DUSP7 LAMA4 KTN1 COL6A3 HBEGF CD84 ERBB2 ADAM17 TIMP1 CD4 RAPGEF1 DUSP5 PSMB8 DUSP8 IL36R RELA AJUBA CLCF1 NRAS ABI1 RAC1 FLNA SPC24 GMIP NCF4 OFD1 VCL PPP2CB NRG1 FGG DUSP3 CENPM APBB1IP IL18R1 STAT3 ITGA1 VEGFC PTPN1 RASAL3 SIKE1 CHN2 ADCY3 PSMB9
Column: Table1.xlsx-Table_S3-Unnamed_114
Caption: Click here for additional data file

Genes (58): TNIP2 IL2RG AP2B1 HBEGF PAK2 IL17RD CTNNA1 RHOC ITGA7 IL6ST FGG COL4A1 CENPI LIMK1 CENPE VCL APBB1IP KDM1A CSK IL2RB EFNA5 VAV2 RHOG NEDD4 PELI1 MAPK11 MAD2L1 GNA13 KIF2C FGA BUB3 KIF1A NCOR2 PSMB10 ANXA1 GPNMB ERBB2 CENPN BUB1B STAT1 IL1B PPP2CB PSMB9 PCDH7 PPP2R5D THBS1 FMNL3 CENPT JAK2 CLASP1 NCAM1 DDR2 RFC3 EGFR NRAS SEMA7A ERBB4 GINS3
Column: Table1.xlsx-Table_S3-Unnamed_115
Caption: Click here for additional data file

Genes (57): NCAM1 MAP3K1 RHOC NCOR2 IL2RA JAK3 FGD2 VEGFC RANGAP1 GNA15 CSK PSMB8 FLNB PELI1 NUP188 COL4A5 RELA CLCF1 BGN AXL KIF26B MAPRE1 LAMTOR3 DUSP2 KPNB1 STAT3 GINS4 ITGA9 WASF1 KTN1 RAC1 TLR2 NCAPD2 ABI2 ADCY7 CTNNB1 DNM2 KNL1 RIPK2 SHC1 PROS1 CLASP2 FLNA CNKSR1 ITGA6 SPP1 PPP2R5C CRK FYN EFNA4 GRK3 TAOK1 NRAS PPP1R12A P2RY12 SEMA7A NRG1
Column: Table1.xlsx-Table_S3-Unnamed_116
Caption: Click here for additional data file

Genes (56): SPHK1 ERBB4 CSK F13A1 PTPN6 IL2RB RGMB FYN TNFRSF12A NOTCH1 ZWILCH FMNL3 CRLF1 ARHGAP36 GRK2 TAOK1 ARHGEF28 PPP2CB MCPH1 APBB1IP PSMB9 CENPT DMD CENPM VCL CSF2RA PAK2 JAK2 IL2RA EGFR PSMB8 TLR9 HBEGF H2AX C1QB PLEC DAB2IP CKAP5 FGD3 RPS27A MAPK11 AJUBA MRE11 CENPO RPA2 KRAS DUSP8 RARA PLCB4 GNG2 DCN CAPZA1 BUB3 CENPU CD47 PRKG1
Column: Table1.xlsx-Table_S3-Unnamed_117
Caption: Click here for additional data file

Genes (57): CACNA1D CAMK2B MAPK11 PSMB9 PPP2CB VCL IL2RB JAK3 ERBB2 PPP1CB CENPN CENPU MMP12 ITGA5 P2RY13 CHN2 JAK1 DUSP6 RASGRP4 CAPZA2 HJURP PDPN INCENP MAP3K3 PSMB10 GRK2 RPS27A NGF C1QA KRAS TLR8 MRE11 EPS15 CRLF1 WASF2 NCAM1 PPARG IL18R1 NRAS FYN PLAT ABI1 IFNAR1 MYO9B PAK2 GMIP SPC24 HAUS4 DYNC1I2 LAMTOR3 LAMA5 CENPE RIT1 SYK CNKSR2 IL17RD RHOA
Column: Table1.xlsx-Table_S3-Unnamed_118
Caption: Click here for additional data file

Genes (54): HAUS6 CREB1 MAD2L1 VAV3 CLASP1 CD44 IL2RB CD9 SEMA7A HNRNPA1 COL15A1 IL17RD SYDE1 CENPF VAV1 IL33 PSMB8 RPS27A WAS MMP14 PPP2CA DUSP8 CSF3R CAMK2D CLU CTNNB1 TLR7 LAMTOR3 RIT1 ANGPTL4 CDKN2B WASF2 RASAL2 PRKG1 CHN1 PRIM2 RHOC JAM2 NRAS NCAPD2 DUSP1 RAP1B CAMK2G KNL1 IL2RA GUCY1B1 DNM1 IL18R1 ERBB2 CDC42EP2 DYNC1H1 CTNNA1 FLNA CSF1R
Column: Table1.xlsx-Table_S3-Unnamed_119
Caption: Click here for additional data file

Genes (53): UBA7 CSNK1A1 SPC25 EFNA5 CACNA1C ERBB4 PTPN6 RHOB SRC NUP188 VAV2 BUB1B FMNL2 KIF23 CDKN2B PLCB2 EFNB2 ADCY3 CAPZA1 WASF1 IL2RB CLASP2 NOTCH1 CLASP1 JAK1 DUSP6 TLR5 GFRA2 DOCK10 IL2RA CENPO CTNNB1 LAMA2 PCNA DGKE COL6A2 PSMB9 CSK HBEGF MAPK3 ABI2 PPP2CB SPP1 CDH1 DDR2 CAP1 RIPK2 CAMK2G LAMB3 NCAM1 RPS27A IL10RB RASA3
Column: Table1.xlsx-Table_S3-Unnamed_120
Caption: Click here for additional data file

Genes (55): IFNGR1 CDKN2C LAMA4 CSK MAP3K3 F2RL3 COL6A1 EFNA4 AP2B1 PSMB8 NRAS EGFR NOD1 FYN CENPE USP9X PPP1CB HAUS5 RASAL2 LIN9 DOCK11 PAK2 ADCY7 ITGA9 TLR4 ARHGDIA ABI1 CAPZA1 TNF NUP188 RASAL3 EFNB1 RAPGEF4 KRAS STAT1 DUSP6 CENPH IL2RB CD84 RASA4 APBB1IP VAV3 CACNA1D MEF2D GRK2 STAT6 SRGN DNM2 RHOB LUM MAPK3 CLASP2 RHOA SPC24 LEO1
Column: Table1.xlsx-Table_S3-Unnamed_121
Caption: Click here for additional data file

Genes (54): CENPI PLEC RIGI PSMB8 PECAM1 LAMTOR3 RHOB KDM1A STAT2 CSK TLR3 SDCBP APBB1IP RELA LAMB2 CSF2RA MAPK3 CENPT WASF2 CCND2 RRM2 DYNLL1 RHOA FGB ARHGDIB TANK RASA1 SPC25 PLAU MAP3K8 NCOR2 GALNT3 CENPF PAK2 ZWILCH FLNA KRAS CTTN TYMS FYN IL33 IL2RG EFNA5 MAPK7 ABI1 WNT7B TNFRSF11A CACNA1C CAPZA2 PSMB9 CAP1 THBS1 HBEGF NCAM1
Column: Table1.xlsx-Table_S3-Unnamed_122
Caption: Click here for additional data file

Genes (51): KPNA2 RASAL2 P2RY12 PLXNA2 KIF2A LAMA5 MAD2L1 RPS27A FYN ERBB4 ARHGEF4 ABCC4 CCND1 VAV1 KNL1 DNM2 LAMTOR3 PRC1 IL2RA IL34 CENPA MIS18A CENPU PSMB9 CTNNB1 HBEGF VEGFD CD72 PSMB8 CENPT CFL1 SRGN KNTC1 EGFR PPP2CA CAMK2G IL10RB CNKSR2 RASGRP4 EFNA4 P2RY14 CSF2RA LAMB1 SMC1A SPP1 CEP152 IFNGR2 MMP19 PLCB4 PROS1 CSK
Column: Table1.xlsx-Table_S3-Unnamed_123
Caption: Click here for additional data file

Genes (46): INCENP TAOK1 RASAL3 NDE1 MAPK3 CENPH PSMB9 TNFRSF18 COL15A1 C1QC IL2RB ABL1 FYN PSMB8 MAP3K7 ARHGEF1 WASF1 IL2RA FGB CSF2RA MFAP5 PPP2CB RAP1B STAT1 GRK2 PTPN1 TLR2 EP300 COL6A3 RANGAP1 P2RY12 APBB1IP BUB1B RASGRP4 STAT3 PCGF2 PSMB10 NCAM1 FGA RASA3 VAV2 CCL11 F13A1 RELA H2AC4 MYO9B
Column: Table1.xlsx-Table_S3-Unnamed_124
Caption: Click here for additional data file

Genes (50): WRN FGG ARHGAP45 PLXNA1 PSMB10 PAK2 RHOJ NOS3 MAPK3 MASTL IL2RB SOCS2 DNM2 RPS27A MYO9A CENPE FCER1G CDC42EP5 PPP1CB IL5RA ABI1 RASGRP4 PCOLCE2 CD86 KRAS MFAP4 IL2RA ERBB2 CENPI EFNA5 KPNA3 PKN3 STAT3 PSMB8 IL34 FGA RASA4 ARHGEF2 JAM2 P2RY13 PCDH7 NRAS NEK2 RELB CNKSR2 LIMK2 ITGA7 C1QB SDCBP SIRPA
Column: Table1.xlsx-Table_S3-Unnamed_125
Caption: Click here for additional data file

Genes (50): KTN1 ANXA2 CTNNA1 PSMB8 POLD1 AGT COL6A2 CYBB RAPGEF1 CDKN2B FCER1G ARHGEF4 ITGA6 PPP2CA PLAT PLXNA1 IL2RB RAP1B FAM3C CCND2 PROS1 PSMB9 CRK LAMB2 PPP2CB NRG1 LIMK1 PTAFR TAOK1 C1QA LAMTOR3 CENPM KRAS KNTC1 STAT3 CKAP5 IFNAR2 CAMK2G EFNA4 MYH11 LAMA2 RASA3 NCAM1 WASF2 COL3A1 CENPF AP2B1 SPRY2 APBB1IP VEGFB
Column: Table1.xlsx-Table_S3-Unnamed_126
Caption: Click here for additional data file

Genes (47): SOCS3 ITGA4 SPRY2 CTNNB1 CLU CSK TBL1X PPP2CB LAMB1 SPRY1 PDGFRB SLC16A3 ADCY3 MYH9 OCRL SRGAP2 IRAK3 LAMTOR3 EFNB2 H2AC4 RASA1 CLCF1 LAMA4 WAS FMNL3 PSMB8 LMNA CAMK2G CCND1 CNKSR2 ALMS1 MAPK3 PSMB9 NRAS VEGFC ANXA2 CSF2RA KTN1 CD47 COL6A2 RARA CENPH CSNK1A1 CCNA2 DAB2IP HBEGF MFAP3
Column: Table1.xlsx-Table_S3-Unnamed_127
Caption: Click here for additional data file

Genes (47): RASGRP4 SYK RPS27A TAOK1 ITGA4 MFAP5 NEDD4 CENPN SKI ABHD12 GUCY1A1 RASA1 MFAP2 NEK2 TPR ARHGEF6 MAPK13 MAD1L1 IL2RA MAPK3 SRGAP1 PDGFRA AP2B1 RBBP7 EFNB1 CENPM KRAS NRAS GAB2 GRK2 CENPE TFDP1 THBS1 PSMB9 FMNL3 CDC42EP2 DNM3 ADCY3 PYCARD WNT7B COL6A1 CENPA TAX1BP3 STAT1 ITGA5 BORA FYN
Column: Table1.xlsx-Table_S3-Unnamed_128
Caption: Click here for additional data file

Genes (43): LIG1 DBF4 CNKSR1 CFL1 CD4 COL6A3 IL2RB RPS27A VCAM1 CAMK2B CTNNB1 PSMB8 CENPN SPP1 NOS3 SYK BANF1 STAT6 CENPE STAT3 BUB3 ARHGAP17 LAMTOR3 MAPK11 MEF2D ADCY7 NCAPD2 MYH10 GUCY1A2 DOCK10 RHOU CENPF IRAK4 ITGA3 CD44 HGF SDCBP CENPO COL3A1 IL36R PLCB2 RAP1B AGRN
Column: Table1.xlsx-Table_S3-Unnamed_129
Caption: Click here for additional data file

Genes (44): PKN1 DRC4 CLEC5A PAK2 DOCK11 VRK1 DMD CAMK2G PSMB8 MAPK13 DAB2IP ITGA2 ITGA3 CENPO CENPF RBL1 SMAD2 ARHGAP15 NCAPD2 ABI2 PLXNA4 COL7A1 ARHGEF9 KIF2C VEGFB CD9 AGRN HGF NUP153 DDR2 TNIP2 DUSP8 KNTC1 ERBB4 PLXNA2 PRLR CRLF1 RPS27A TANK MYH9 EFNB2 FSTL1 CAMK2D FMNL2
Column: Table1.xlsx-Table_S3-Unnamed_130
Caption: Click here for additional data file

Genes (43): PLAU CLCF1 RAD1 MAPK11 MAD2L1 ESPL1 HSPA8 EP300 FMNL2 ABL1 HDAC3 EGFR KLC1 CENPH EVL CREB1 MFAP3 ADAM17 PSMB9 IL18R1 ITGA1 PHLDA1 ISG15 NCAM1 CD72 PTPN6 CLASP1 ITGA9 SDCBP ITGA2 F2R SPC24 AXL ERBB2 PAK2 HBEGF LAMTOR3 MAPK3 PRNP PSMB8 VEGFC CDC25B TNFRSF1B
Column: Table1.xlsx-Table_S3-Unnamed_131
Caption: Click here for additional data file

Genes (41): CFL1 IL2RA PLXNA1 ARHGEF2 ADORA2A IL6ST ABL1 PLEC CSK CLASP2 HSPA8 STAT3 KIF2A H2AC4 RALB PMF1 MFAP2 FGG SMAD4 MAP3K8 ITGA1 FGD2 PSMB8 CSF3R VEGFD PRC1 NFKB1 RELA CENPO TAOK1 SEMA5A AGT ATP1B3 JAM2 ITGA5 IL17RD CENPH MAD2L1 CCNE2 MAP3K1 PKLR
Column: Table1.xlsx-Table_S3-Unnamed_132
Caption: Click here for additional data file

Genes (41): TAOK1 MRE11 DOCK1 ABI1 SIRPA INCENP RHOG PCGF2 KTN1 SPC24 CENPT PLXND1 ARHGEF7 ABI2 OSMR RELB FSTL3 FGG MAP3K7 ADCY3 BORA AGRN SRGAP2 PROCR RASA3 LAMA5 NFKB2 FYN CCL11 NUP188 MSN PSMB9 NUP160 DKC1 PLXNA1 LAMB3 MAPRE1 TGFB1 AP2B1 IL2RB KPNB1
Column: Table1.xlsx-Table_S3-Unnamed_133
Caption: Click here for additional data file

Genes (42): PPP1R12B SKI NCAM1 PLAUR ZBP1 LUM STAT3 PSMB8 SRGAP2 ARPC4 RASA4 TMX3 IL2RG ISG20 PTPN6 ABI1 MSN FAM3C PTAFR LIG1 VCL HBEGF MAPK13 IL2RB CENPI CENPU PPP2CA MYO9B ANAPC4 ARHGAP22 CNEP1R1 DUSP6 NEURL1B PDGFRB KRAS COL15A1 IL5RA RHOG SRGAP1 CENPO MAD2L1 TNF
Column: Table1.xlsx-Table_S3-Unnamed_134
Caption: Click here for additional data file

Genes (41): KRAS LAMB2 PDGFRA PLAUR IL1RAP NRAS ITGA9 ABL1 MYH10 MCM3 ADCY3 IL17RB RASA1 ABI2 ADCY7 IFNAR1 CTNNB1 PSMB9 CDH4 ARPC4 PLA2G4A MAPK11 DYRK1A PPIA DYNC1H1 RHOQ PRC1 FGF17 ARPC5 PDGFRB SPC25 PPP2CB AP2B1 PCOLCE2 PSMB8 SLC16A3 ANAPC5 SRGAP1 LAMTOR3 AGRN RPS27A
Column: Table1.xlsx-Table_S3-Unnamed_135
Caption: Click here for additional data file

Genes (40): CENPA MYH10 CSF1R CDKN2B GPNMB LAMTOR3 CCNT2 PLA2G4A PTPRC PDGFRA LAMA2 TAOK1 PSMB9 KIF23 TNF MCM4 NUP188 LAMB1 ARPC5 CD180 NRAS ABI2 RAPGEF1 ARHGEF6 DVL2 CAMK2D CENPO H2BC3 MSN MAPK13 CAMK2G VCL VAV1 FGF18 VRK1 KRAS GUCY1A1 EGFR CFL1 PSMB8
Column: Table1.xlsx-Table_S3-Unnamed_136
Caption: Click here for additional data file

Genes (39): ADCY7 SHC1 RELA NPM1 NF1 NFKB1 MCM5 ZWILCH EP300 AJUBA LAMA4 UBA7 ARPC2 GAB2 ABI1 MAPK3 ROCK2 MAPK11 ARPC4 GRK3 ARHGEF3 PSMB9 CD180 CDC25B PKN3 GUCY1A2 RHPN2 NCF1 MFAP5 AXL MAD2L1 SMAD2 MAP3K8 CAPZA1 TNFRSF1A GRK2 LAMTOR3 CRLF1 TYROBP
Column: Table1.xlsx-Table_S3-Unnamed_137
Caption: Click here for additional data file

Genes (40): TAB2 PPP2R5C TYROBP SRC IL2RG IL18R1 MAPKAPK3 HJURP SRGAP2 CENPM CCNE2 RIT1 ARPC3 PSMB10 ANAPC1 STAT6 FSTL1 CTNNB1 GRK2 CDKN2C PLXNC1 HSPA8 KIF22 ARHGEF4 ROCK2 KPNA2 SHC1 THBS1 ARPC5 MAP3K3 MFAP4 HGF FAM13B APBB1IP FGF17 ITPR3 IL2RA KIF2C ABI1 AGRN
Column: Table1.xlsx-Table_S3-Unnamed_138
Caption: Click here for additional data file

Genes (39): CNOT6 F3 FES AP2M1 MAPKAPK2 XAF1 NUP54 IL2RG FGD2 PSMB10 ECT2 EGFR F2R CCNE1 EFNA1 IL2RA MIS12 ABI1 DGKE ARHGEF1 AGRN CTNNB1 CNKSR2 SMAD4 RASAL2 SERPINB8 ANAPC2 KNL1 SPP1 IL33 NCF2 COL3A1 RRM2 CHN1 RPS27A KLC1 CAPZA2 MAPKAPK3 MAP3K7
Column: Table1.xlsx-Table_S3-Unnamed_139
Caption: Click here for additional data file

Genes (37): MAPKAPK2 MYH10 VAV1 H2AC4 NCAM1 TGFB1 PAK2 CTNNB1 TNFRSF11A PPP2CB BUB1B KPNA3 CSF2RA CCNT2 LAMTOR3 ANAPC4 SPP1 ELMO1 IL10RB CDC42 F3 FGD1 CEP152 IL2RB FGF18 GPR65 WAS EGFR IL7R HCK MFAP3 CENPN BLM DLG1 MCM6 ATP1B3 ARHGEF2
Column: Table1.xlsx-Table_S3-Unnamed_140
Caption: Click here for additional data file

Genes (37): LAMTOR3 MSN FGD2 PPP1CB NF1 FLNA SEMA5A NCF1 STAT1 PROCR PTPRC ELMO1 RASA3 PPP1R12B MASP1 CRK NOXO1 RHOA RASAL3 MFAP2 MRE11 MAP3K14 PKN2 KRAS NRAS MAX JAM2 CTNNB1 RHOB RAP1B TNFRSF4 SRGAP1 NCF4 MAP3K1 ANAPC5 PDGFRB PSMB10
Column: Table1.xlsx-Table_S3-Unnamed_141
Caption: Click here for additional data file

Genes (39): TUBGCP2 VCL PSMB8 MAPK7 PLXND1 CTNND1 ARHGAP29 MRE11 AGRN VAV1 CENPO MAPRE1 HBEGF C1QC KRAS LAMB3 CDC42 ARPC2 TMX3 MAFB IL34 APBB1IP OAS2 CSF2RA KIF3B PDGFRA PLXNB1 LAMTOR3 CCND2 IFNAR2 ABLIM1 MASP1 FAM13B MYD88 AJUBA ARPC5 CENPA STAT6 FSTL3
Column: Table1.xlsx-Table_S3-Unnamed_142
Caption: Click here for additional data file

Genes (36): ARHGEF6 CIITA MYO9B PPIA PPP2CB AURKB PKN1 ARPC2 FGR KNL1 PDGFRB CCND1 LAMTOR3 FGD3 VCL MAD1L1 RPS27A CENPE FGFR1 ERBB4 NFKB1 NCF2 RHOB LUM PSAP IRF4 CD86 HMMR STAT3 ARPC4 SEMA6A MCM2 UBA7 IL5RA NUP160 ARPC3
Column: Table1.xlsx-Table_S3-Unnamed_143
Caption: Click here for additional data file

Genes (35): RASGRP4 ABL1 LAMB2 PSMB8 CNOT6 APBB1IP SCN7A NRAS CDK4 UBA7 C5AR2 GRK2 CXCL16 SPC24 ITGB1 PROS1 YWHAB RUVBL2 ARPC5 PMF1 PDGFRA MCPH1 ANAPC1 CENPT NEURL1B CAMK2B IL1B GPR65 SLC7A5 CENPF VCL TNF FES SEMA6D FGD2
Column: Table1.xlsx-Table_S3-Unnamed_144
Caption: Click here for additional data file

Genes (34): FGF18 CLU FES PPP1CB SPC25 C5AR2 CFL1 C5AR1 NUP160 GSK3B ADAM10 SLC7A6 NEK2 P2RY12 SHC1 NCF4 CSK SOCS2 HGF PSMB9 CAMK2D ITGB3 RAD50 FGR IRF1 ANAPC2 ARHGAP26 KIF3C LAMB1 CDC42 NRAS ABLIM1 DYNC1I2 PTPRC
Column: Table1.xlsx-Table_S3-Unnamed_145
Caption: Click here for additional data file

Genes (35): MAD2L1 MAFB PLXNC1 PLD4 YWHAB TGFB2 MFAP5 CENPU ABI2 KIF2A ERBB4 PRLR MIS18A NF1 RASA1 CTNND1 PYCARD SYCE2 BANF1 HDAC3 GPNMB CACNB3 ITPR3 SLC7A5 PRIM2 CDH5 RAP1B MAX FGF18 C5AR1 PPP2CB ARHGAP25 FYN CD4 PIK3CD
Column: Table1.xlsx-Table_S3-Unnamed_146
Caption: Click here for additional data file

Genes (35): MFAP4 KLC1 TNIP2 GPC1 IRF7 CENPH P2RY13 PLD4 CCNB2 CYSLTR1 ARRB1 GRK3 IRF1 SOCS3 NF1 SLC7A6 KNTC1 SLIT3 AP2M1 RALB PLXNB1 CHN1 MID1 NDC80 CAPZA1 PCNA TYROBP ITGB3 ITPR3 TUBGCP2 TGFB1 NCAM1 CFL1 CXCL13 ARPC2
Column: Table1.xlsx-Table_S3-Unnamed_147
Caption: Click here for additional data file

Genes (35): RPS27A H2AC4 TPR CDH1 CBX5 IRF1 PHLDA1 SRC IRF2 RASAL2 ABI1 HMMR CLCF1 NCAM1 CDK4 SCN7A TREM2 ITPR3 ARHGAP23 ADAM17 GRK2 MAP3K11 CDKN2B CTNNA1 TAOK1 MIS12 TNF CCNB1 ADAR TCF4 COL4A2 CSF2RA COL3A1 CLEC5A LTB
Column: Table1.xlsx-Table_S3-Unnamed_148
Caption: Click here for additional data file

Genes (33): COL4A1 MFAP3 RASAL2 CSK EP300 IL2RA PDS5B RASAL3 PECAM1 PLXNB1 CAPZA2 MAPK3 IL6ST ITGB1 FES CHN2 TYMS ARRB2 EIF4E2 H2AC4 FLNA TGFB3 ORC6 PDGFRB RAP1B TNFRSF14 CXCL16 NCAPD2 DIAPH1 RPS27A ADCY3 ADORA1 CSNK1A1
Column: Table1.xlsx-Table_S3-Unnamed_149
Caption: Click here for additional data file

Genes (33): IL2RG PMF1 PAK2 CHN1 BUB3 MAP3K8 FYN CRK VCAM1 TPR LEPR LAMC1 MFAP2 CDH5 CENPO TBL1XR1 FGF18 BORA CAV1 STAT3 PDGFRA TCF3 KIF3B CTNNB1 IL2RB TNFSF13B IRF7 KPNB1 STAT1 DTX4 CENPA GSK3B ARHGAP31
Column: Table1.xlsx-Table_S3-Unnamed_150
Caption: Click here for additional data file

Genes (33): SLIT3 BIRC2 CLASP1 CSF2RA AP2B1 PSMB10 ADCY7 CLSPN VCL KIF18A LAMTOR3 GRB10 DUSP16 COL4A5 SPP1 KIF3A NF1 NUP160 LIG1 WNT7B PAK2 ITGA6 ITGB1 NUP155 CYSLTR1 MAD2L1 PTPN6 YWHAB MAP3K7 SEMA6A AGRN SPRED3 SELP
Column: Table1.xlsx-Table_S3-Unnamed_151
Caption: Click here for additional data file

Genes (31): NDE1 CD44 ITGB3 WASF2 MAP3K7 NCAM1 IFNAR1 SEMA6D PSAP TCF4 FGD1 SPRED3 CDH1 C1QC LCP2 LEO1 RASGRP4 GSK3B CCNB2 KIF18A NUP153 UBE2I KRAS PSMB8 ARHGAP30 CLASP2 H2BC3 ZBP1 AURKB DYRK1A SPRED1
Column: Table1.xlsx-Table_S3-Unnamed_152
Caption: Click here for additional data file

Genes (32): CD86 ADORA1 IRF9 ABL1 TREM2 PAK2 NUP155 PLD3 DIAPH3 CD48 YWHAB AP2M1 KIF18B ISG15 PDGFRB AURKA EGFR ADAM10 PLD2 CLASP1 PSMB9 STAT3 DUSP10 VRK1 LAMTOR3 SPRED1 FLNA AJUBA TCF3 CD72 CSF1R CCNB1
Column: Table1.xlsx-Table_S3-Unnamed_153
Caption: Click here for additional data file

Genes (33): CLASP1 PDE5A UBE2C PLD2 CDC25B FGFR1 VCL POLD3 CACNB3 GRB10 CHD9 CLASP2 PDGFRA DUSP10 STAT6 ORC6 KIF2C NFKB1 MAPK11 OTUD5 CRLF1 ARRB1 HBEGF KIF3C MYO10 RELA FBXW7 RAP1B UBA7 SELL TRIM68 PSMB8 ARPC2
Column: Table1.xlsx-Table_S3-Unnamed_154
Caption: Click here for additional data file

Genes (33): BIRC3 ARRB2 ITGA5 PPP2CB NFKB2 AGT TPR CD180 GNB2 CCNE2 ITGB3 PDE5A SEMA7A RAP1B PSMB10 NCK2 LAMB1 TGFB2 NEK6 MAPK3 ARPC3 CLASP2 ITGB1 BLNK TYROBP IL18R1 PROS1 RPS6 CLEC7A MAP3K7 RIT1 RPS27A SHC1
Column: Table1.xlsx-Table_S3-Unnamed_155
Caption: Click here for additional data file

Genes (32): CLEC7A FGD2 ABL1 ARRB1 ITGAV PSMB9 IL2RA CASP1 RNASEL TGFB1 TYROBP FZR1 ITGA5 F2R NUP153 CD47 MAPK3 COL4A2 LDLR CCNE1 ISG20 RASAL2 LAMC1 IL5RA NOTCH1 FBXW7 GNAQ NUP155 GSK3B YWHAE CENPT AP2B1
Column: Table1.xlsx-Table_S3-Unnamed_156
Caption: Click here for additional data file

Genes (31): NEO1 FGF18 COL4A1 FST ODF2 CDK2 ITGB1 DKC1 IL2RB CHD9 FGB CAMK2D NDC80 TREM2 DUSP16 GTF2F1 CENPU CLU RASAL3 CD47 DOCK2 CBX5 CD72 LY86 MAPKAPK3 CENPT CDC45 PSMB8 KTN1 SHC1 FGD3
Column: Table1.xlsx-Table_S3-Unnamed_157
Caption: Click here for additional data file

Genes (32): UBE2C SPRED3 ARHGAP11A RPS6 CACNA1D PTAFR GNB1 ANAPC4 FGA DOCK1 NCK1 MAPKAPK2 TREM2 NDE1 KRAS ARRB2 HAUS8 SKI CSF2RA IL2RA ARPC4 PPP2CA DOCK2 ARPC5 PYCARD NF1 P2RY12 TBL1XR1 KIF18A RNF41 HSPA5 MYO10
Column: Table1.xlsx-Table_S3-Unnamed_158
Caption: Click here for additional data file

Genes (31): CENPE IL2RB ISG15 ARRB2 PPP2CB POLD1 COL4A5 ELMO1 NEK6 TAB2 IL2RG LAMC1 CENPU CDK6 CRK RIGI ACTR3 CFL1 NFKB1 ANAPC5 LAMTOR3 TGFB3 CLIP3 GNB4 SPRED1 LIMK1 YWHAB CACNA1C CD44 F2R NUP160
Column: Table1.xlsx-Table_S3-Unnamed_159
Caption: Click here for additional data file

Genes (30): DAB2IP LAMC1 CDK4 XAF1 MAPKAPK3 VEGFD FGG RARRES2 ARPC5 SPRED3 NRAS NUP153 MYO9B NFKB2 LMNA DUSP10 YWHAQ CD44 GNB5 P2RY13 HEYL RASAL2 CLEC5A ELMO2 CBL GTF2F1 RASGRP4 FGB AJUBA KRAS
Column: Table1.xlsx-Table_S3-Unnamed_160
Caption: Click here for additional data file

Genes (31): IL7R NRG1 NDC80 MAD1L1 LAMB1 AGRN SOCS2 SAMHD1 MAPK7 MASP1 SPRED3 NCK2 MAP3K8 TAGAP VEGFD ACTR2 CDKN2B E2F1 RASAL3 SPRED1 SELPLG MAPKAPK2 CDK2 VCL RNF41 NFKB1 CENPF MYO9A NFKBIA ITGB1 CAV1
Column: Table1.xlsx-Table_S3-Unnamed_161
Caption: Click here for additional data file

Genes (30): AP2B1 CARD11 SEMA7A RAP1B CSNK1A1 SELP NFKB2 DUSP10 SRC EFNA5 CENPH CLIP3 ANAPC1 SPDL1 NR4A1 MAP3K7 CDK1 IL6ST SELPLG E2F3 IRAK3 SPRED1 ERBB4 MAP3K14 KIF18A ITGAV DOCK6 FGA RELA KTN1
Column: Table1.xlsx-Table_S3-Unnamed_162
Caption: Click here for additional data file

Genes (29): CENPI NCK1 MDM4 KIF18A LGALS3BP FMNL3 ARHGEF12 PSMB8 NOTCH2 PPP2R5C MYD88 SMO BUB3 FGF17 SOCS3 STAT1 GRK2 EFNA4 ARPC2 ANAPC2 YWHAG NOTCH1 DUSP10 PSMB10 ITGAV ZBP1 GNAI3 CDK6 VCL
Column: Table1.xlsx-Table_S3-Unnamed_163
Caption: Click here for additional data file

Paper: PMC9893022 (part 4 of 7)
